Paper: PMC11389225
Source: Rummagene, which extracts columns of genes from supplementary tables. Genes are given as human symbols even where the study used another organism, and not in the table's order.

Column: 13018_2024_Article_5034.nxml-Table_1-Outcome
Genes (16): CSK, DDX19A, DDX19B, ECM1, EFEMP1, ERLEC1, HHIP, HP, ITIH1, ITIH3, ITIH4, PCSK1, PFKM, SAT2, SEMA3G, TMEM190

Column: 13018_2024_Article_5034.nxml-Table_2-Outcome
Genes (9): COL6A2, DDX19A, DDX19B, ECM1, EFEMP1, ERLEC1, HP, PCSK1, TMEM190

Column: 13018_2024_5034_MOESM1_ESM.xlsx-Supplementary_table_1-Unnamed_2; 13018_2024_5034_MOESM1_ESM.xlsx-Supplementary_table_3-Unnamed_2; 13018_2024_5034_MOESM1_ESM.xlsx-Supplementary_table_5-Unnamed_2
Genes (1271): A1BG, A4GALT, ABO, ACAA1, ACADVL, ACAN, ACAP2, ACE, ACOT13, ACP1, ACP5, ACP6, ACTN1, ACVRL1, ACY1, ACYP2, ADA2, ADAM22, ADAM23, ADAMTS13, ADAMTS5, ADAMTSL1, ADAMTSL2, ADGRE2, ADGRF5, ADGRG1, ADH1A, ADH1C, ADH5, ADH6, ADH7, ADIPOQ, ADK, ADM, ADPRS, ADSS1, AFM, AGFG1, AGO3, AGRN, AGRP, AGT, AHCYL1, AHSG, AIF1L, AK1, AK2, AKR1A1, AKR1B1, AKR1C3, AKR1C4, AKR1D1, AKR7A2, AKR7A3, AKT1, ALAD, ALCAM, ALDH3A1, ALDOC, ALPG, ALPP, AMBP, AMIGO2, AMPD2, AMY1A, AMY2A, AMY2B, ANG, ANGPT2, ANGPTL1, ANGPTL3, ANGPTL4, ANPEP, ANTXR2, ANXA1, ANXA11, ANXA2, ANXA4, ANXA5, ANXA7, AOC1, AP1G2, AP2A2, APCS, APEX1, APLP2, APMAP, APOA4, APOA5, APOBEC3G, APOC1, APOC3, APOE, APOH, APOL1, APOL3, APP, APRT, ARF4, ARFIP1, ARHGAP1, ARHGAP25, ARHGAP45, ARHGEF25, ARL3, ARRB1, ARSK, ART3, ART4, ASAH2, ASF1A, ASGR1, ASIP, ASL, ASPH, ASPN, ATP1B2, ATRN, ATXN3, AZGP1, B3GAT3, B3GNT2, B3GNT8, B4GALT1, B4GALT2, B4GALT6, B4GALT7, BCAM, BCAN, BCAT2, BCHE, BDH2, BLVRA, BLVRB, BMP1, BMPER, BOC, BOLA1, BPGM, BPI, BPIFB1, BPNT1, BPNT2, BST1, BTD, BTN3A3, C11orf68, C1QC, C1QL1, C1QTNF3, C1QTNF5, C1QTNF9, C1R, C1RL, C1S, C1orf56, C3, C4BPA, C5, C6, C7, C8G, C9, CA1, CA10, CA13, CA3, CA6, CACNA2D3, CACYBP, CADM1, CADM2, CALCB, CALCOCO2, CAMP, CAPG, CAPN2, CASP3, CAT, CBL, CBLN1, CBLN4, CBR1, CBR3, CCDC126, CCDC134, CCDC50, CCL14, CCL15, CCL16, CCL17, CCL18, CCL22, CCL23, CCL25, CCL3, CCL5, CCL7, CCL8, CCN4, CCN5, CCT5, CD109, CD14, CD177, CD200, CD200R1, CD209, CD248, CD274, CD300A, CD300C, CD33, CD36, CD46, CD48, CD55, CD58, CD59, CD5L, CD68, CD86, CD8A, CDCP1, CDH17, CDHR5, CDNF, CDON, CEL, CEMIP2, CES1, CFD, CFH, CFHR1, CFHR2, CFHR4, CFHR5, CFI, CHAD, CHGA, CHI3L1, CHIT1, CHKB, CHL1, CHMP2B, CHRDL2, CHST11, CHST12, CHST4, CHST9, CLEC11A, CLEC12A, CLEC1B, CLEC3B, CLEC4G, CLIC4, CLIC5, CLINT1, CLMP, CLPS, CLSTN1, CLSTN2, CMPK1, CNDP1, CNP, CNRIP1, CNTFR, CNTN1, CNTN2, CNTN4, CNTN5, CNTNAP2, COCH, COL15A1, COL18A1, COL2A1, COL6A1, COL6A2, COL6A3, COL9A1, COLEC11, COLEC12, COMP, COQ8B, CP, CPA4, CPB1, CPB2, CPM, CPN2, CPNE1, CPOX, CPQ, CPXM1, CR1, CR2, CRABP2, CREB3L4, CREG1, CRELD1, CRHBP, CRIPTO, CRISP2, CRISPLD2, CRK, CRKL, CRLF1, CROT, CRP, CRTAC1, CRTAM, CRYZ, CSF1R, CSF2RB, CSK, CST1, CST2, CST3, CST4, CST5, CST7, CTRB1, CTRB2, CTSB, CTSE, CTSF, CTSH, CTSO, CTSS, CTSV, CTSZ, CX3CL1, CXCL1, CXCL10, CXCL11, CXCL12, CXCL16, CXCL2, CXCL6, CYB5D2, CYB5R2, DAPP1, DARS1, DARS2, DBI, DCLK1, DCTD, DDAH1, DDOST, DDX19A, DDX19B, DECR1, DEFB1, DKK1, DKK3, DLK1, DLK2, DLL1, DLL4, DMKN, DNAJA4, DNAJB11, DNAJB4, DNAJC10, DNER, DOK2, DPEP1, DPEP2, DPP7, DPT, DSC2, DSCAM, DSG2, DTD1, DTD2, DTYMK, DUSP28, DUT, DYNLL2, EBI3, ECH1, ECI2, ECM1, EDAR, EDDM3A, EDIL3, EFEMP1, EFNA4, EFNA5, EFNB2, EGF, EGFR, EIF4B, ELANE, EMILIN3, ENG, ENGASE, ENO2, ENO3, ENPEP, ENPP5, ENPP6, ENPP7, ENTPD1, ENTPD5, ENTPD6, EPHA1, EPHA10, EPHA2, EPHA4, EPHA5, EPHB1, EPHB2, EPHB4, EPHB6, ERAP1, ERAP2, ERBB3, ERLEC1, ERO1A, ESAM, ESD, ESM1, EVL, F10, F11, F13B, F2, F5, F7, FABP1, FABP2, FAF2, FAH, FAHD1, FAIM, FAM151A, FAM171B, FAM177A1, FAM20A, FAM20B, FAM3B, FAM3D, FAS, FASN, FBLN1, FBLN5, FCER2, FCGR2A, FCGR2B, FCGR3A, FCGR3B, FCMR, FCN1, FCN2, FCN3, FCRL1, FCRL3, FCRL4, FCRL6, FCRLB, FER, FETUB, FGF7, FGFBP3, FGFR1, FGFR3, FGG, FGL1, FH, FHIT, FJX1, FKBP1B, FKBP4, FKBP7, FLII, FLRT2, FLRT3, FMOD, FN1, FOLR2, FOLR3, FREM2, FRZB, FST, FSTL1, FUT3, FUT5, FUT8, GAA, GABARAPL2, GALNT13, GALNT16, GAS1, GAS6, GBP1, GBP2, GC, GCA, GCLM, GDF15, GDI2, GFRA1, GFRA2, GFRAL, GGH, GHR, GKN2, GLCE, GLIPR2, GLRX, GLRX2, GLTPD2, GLUL, GM2A, GMFG, GMPR, GMPR2, GNLY, GNPNAT1, GNPTG, GNRH2, GOLM1, GP1BA, GP6, GPC1, GPC5, GPD1, GPNMB, GPT, GPX7, GRAMD1C, GREM1, GREM2, GRHPR, GRN, GSN, GSR, GSS, GSTA1, GSTM1, GSTM3, GSTM4, GSTO1, GSTP1, GSTZ1, GUCA2B, GUK1, GUSB, GXYLT1, GZMK, H6PD, HADH, HAGH, HAPLN1, HARS1, HAVCR1, HAVCR2, HBZ, HDGF, HDHD2, HEBP1, HEXB, HEXIM1, HGFAC, HHIP, HIBCH, HINT1, HK3, HMBS, HNRNPAB, HP, HPGDS, HRG, HS3ST3A1, HS3ST3B1, HS6ST1, HS6ST3, HSP90B1, HSPA13, HSPB1, HSPG2, HTATIP2, HTN3, HTRA1, HYAL1, IBSP, ICAM1, ICAM5, ICOSLG, ID1, IDH1, IDI2, IDUA, IFNAR1, IFNLR1, IGDCC4, IGF1R, IGF2R, IGFBP2, IGFBP3, IGFBP6, IGFBP7, IGFLR1, IGLL1, IGLON5, IGSF3, IGSF8, IHH, IL10RB, IL11RA, IL12B, IL15RA, IL16, IL17B, IL17RA, IL17RD, IL18BP, IL18R1, IL1R1, IL1R2, IL1RAP, IL1RN, IL20RA, IL22RA2, IL23R, IL27RA, IL2RA, IL2RB, IL33R, IL36R, IL5RA, IL6R, IL6ST, IL7R, IMPA1, INHBB, INHBC, INPP5B, IRAG1, IRF3, ISG15, ISLR2, ITIH1, ITIH2, ITIH3, ITIH4, ITIH5, ITLN1, ITPA, JAG1, JAM3, KDR, KIAA1549L, KIFBP, KIR2DL3, KIR2DL4, KIRREL2, KL, KLB, KLK10, KLK11, KLK13, KLK14, KLK15, KLK7, KLK8, KLKB1, KNG1, KPNA6, KREMEN1, KRT1, KYNU, LAG3, LAMC2, LANCL1, LAP3, LARGE1, LAYN, LBP, LCT, LDHA, LDLRAP1, LECT2, LEFTY2, LEPR, LGALS3, LGALS3BP, LGALS4, LGALS9, LGALSL, LGMN, LGR5, LIFR, LILRA2, LILRA4, LILRA5, LILRA6, LILRB1, LILRB2, LILRB3, LILRB5, LINGO1, LIPN, LMAN2, LMAN2L, LONP1, LRIG1, LRIG3, LRP11, LRP4, LRP8, LRPAP1, LRRC15, LRRC32, LRRC4C, LSAMP, LTA4H, LTBP4, LUM, LY75, LY9, LYN, LYPD3, LYVE1, MAN1A2, MAN1C1, MAN2B2, MANBA, MANEA, MANF, MANSC1, MANSC4, MAP3K3, MAPK12, MAPK3, MAPK9, MAPKAPK2, MAPRE1, MATN2, MATN3, MATN4, MAX, MBL2, MCL1, MDGA1, MDGA2, MESD, MET, METTL24, MFAP2, MFAP4, MFGE8, MFNG, MGAT4B, MGP, MIA, MIF, MINPP1, MMP1, MMP10, MMP12, MMP13, MMP19, MMP2, MMP7, MMP8, MMP9, MPO, MRC1, MRC2, MSMB, MSR1, MST1, MTAP, MTHFD1, MTHFS, MTHFSD, MTIF3, MUC16, MX1, MXRA7, MXRA8, MYO6, MYOC, NAAA, NADK, NAGK, NAGLU, NAGPA, NANS, NAP1L4, NAPA, NAPG, NAXE, NCAM1, NCAM2, NCAN, NCF1, NCK2, NCR1, NDST1, NECTIN2, NEGR1, NEK7, NELL1, NEO1, NETO1, NFASC, NID1, NID2, NISCH, NLGN1, NLGN2, NME2, NME4, NMRAL1, NMT2, NOG, NOTCH1, NOTCH3, NOTUM, NPNT, NPPB, NPTX1, NPTX2, NPTXR, NPW, NQO1, NRP1, NRP2, NSFL1C, NT5C, NT5C3A, NT5E, NTF3, NTM, NTN1, NTN4, NTNG1, NTRK2, NTRK3, NUCB1, NUDT12, NUDT2, NUDT5, NUDT9, OAF, OBP2B, OGN, OLFM1, OLFM2, OVCA2, OXT, PAK4, PAM, PARK7, PCDH10, PCDH9, PCK1, PCOLCE, PCOLCE2, PCSK1, PCSK7, PCSK9, PCYOX1, PDCD1LG2, PDCD5, PDCD6, PDCD6IP, PDE5A, PDGFD, PDGFRB, PDGFRL, PDHX, PDIA5, PDLIM1, PDXK, PEAR1, PEBP1, PENK, PEX14, PF4, PF4V1, PFKM, PGAM2, PGD, PGLS, PGLYRP1, PGLYRP2, PGLYRP3, PGP, PHPT1, PIANP, PIGR, PILRA, PIN1, PIP, PKDCC, PKM, PLA2G2A, PLA2R1, PLAT, PLAU, PLAUR, PLCB1, PLCG1, PLCG2, PLD3, PLEK, PLEKHA1, PLG, PLTP, PLXNA1, PLXNA4, PLXNB2, PLXNC1, PLXND1, PMEL, PMM2, PNKP, PNLIPRP1, PNLIPRP2, PNP, POFUT1, POFUT3, POGLUT1, POGLUT3, POMGNT2, POR, POSTN, PPCS, PPIC, PPID, PPIE, PPIF, PPIH, PPIL1, PPM1A, PPT1, PRCP, PRDX1, PRDX3, PRDX6, PREP, PRKCA, PRKCB, PRKCSH, PROC, PROK2, PROS1, PRSS1, PRSS2, PRSS22, PRSS27, PRSS57, PRSS8, PRTN3, PRXL2A, PSAPL1, PSAT1, PSG1, PSG3, PSG4, PSG5, PSG7, PSG9, PSMB1, PSMB4, PSMD9, PSME2, PTGDS, PTGFRN, PTGR1, PTGR3, PTK7, PTN, PTPRJ, PTPRS, PTPRU, PXDN, PYGL, PYY, QDPR, QPCT, QPCTL, QSOX2, RAB21, RAB2A, RAB6B, RARRES1, RARRES2, RBM17, RBP1, RBP5, RBP7, RCN3, RDX, RECQL, REG1A, REG1B, REG3A, REG3G, REG4, RELT, REN, RET, RETN, RGMA, RGMB, RGS10, RHOC, RIDA, RIPK2, RMDN1, RNASE1, RNASE2, RNASE3, RNASE4, RNASE6, RNASET2, RNPEP, ROBO1, ROR1, ROR2, RSPO1, RSPO2, RSPO3, RSPO4, RTN4R, RTP4, S100A12, S100A16, S100A2, S100A4, S100A6, S100A7, SAA1, SAA2, SAA4, SAR1A, SARS2, SAT2, SBDS, SCARA5, SCARF1, SCARF2, SCG3, SCGB3A1, SCO2, SCUBE1, SECTM1, SELENOM, SELENOW, SELL, SELP, SELPLG, SEMA3C, SEMA3E, SEMA3G, SEMA4A, SEMA4D, SEMA5A, SEMA6A, SEMA6B, SEMA7A, SERPINA1, SERPINA10, SERPINA11, SERPINA12, SERPINA3, SERPINA4, SERPINA5, SERPINA9, SERPINB13, SERPINB8, SERPIND1, SERPINE1, SERPINE2, SERPINF1, SERPINF2, SERPING1, SERPINH1, SEZ6L, SFRP1, SFRP4, SFTPB, SFTPD, SH3BGRL2, SH3BGRL3, SH3GLB2, SHANK3, SHBG, SHC1, SHH, SHMT1, SIGLEC12, SIGLEC14, SIGLEC15, SIGLEC5, SIGLEC6, SIGLEC7, SIGLEC9, SIRPA, SIRPB1, SIRPG, SLAMF6, SLAMF7, SLIT2, SLITRK3, SLITRK5, SLITRK6, SLPI, SMAP1, SMOC1, SMOC2, SMPD1, SMPDL3A, SNUPN, SNX8, SOD3, SORD, SPARC, SPARCL1, SPATA20, SPHK1, SPINK1, SPINK2, SPINK4, SPINK6, SPINK7, SPINT1, SPINT2, SPINT3, SPOCK2, SPOCK3, SPON1, SPON2, SPSB1, SRA1, SRGN, SRL, ST13, ST3GAL1, ST3GAL6, ST6GALNAC2, ST6GALNAC6, ST8SIA6, STAMBP, STARD5, STAT3, STX18, STX7, STX8, SVEP1, SWAP70, TAC1, TAFA5, TAGLN2, TALDO1, TAPBPL, TARS1, TAX1BP3, TBC1D5, TBCB, TBCE, TBL2, TCL1A, TCN1, TCN2, TEK, TEPSIN, TESC, TFF1, TFF2, TGFBI, TGFBR3, THBS2, THBS4, THG1L, THSD1, TIE1, TIMP3, TIMP4, TINAGL1, TIRAP, TLL1, TLR1, TLR3, TMED2, TMEFF1, TMEM132A, TMEM132B, TMEM132C, TMEM132D, TMEM190, TNC, TNFAIP6, TNFAIP8, TNFRSF10D, TNFRSF11B, TNFRSF17, TNFRSF1A, TNFRSF1B, TNFRSF21, TNFSF12, TNFSF13B, TNFSF14, TNFSF15, TNFSF8, TNR, TP53I3, TPI1, TPP1, TPSAB1, TPSB2, TPST1, TPST2, TPT1, TRABD2A, TREM1, TREM2, TREML2, TRIL, TRIM3, TRIP10, TSTD1, TXNDC15, TXNDC5, TXNL4B, TYMP, TYRO3, UBASH3B, UBE2K, UBLCP1, UCMA, UGDH, UGT1A1, UGT1A6, UNC5B, UNC5C, UNC5D, UPP1, UROD, USP15, UST, UXS1, VASN, VAV1, VEGFA, VEGFC, VIT, VNN2, VOPP1, VPS4A, VSIR, VTA1, VTI1B, VWA1, VWA2, VWC2, WARS1, WFDC1, WFDC2, WFIKKN2, XCL2, XPNPEP1, XXYLT1, YWHAB, YWHAZ, ZFAND1

Column: 13018_2024_5034_MOESM1_ESM.xlsx-Supplementary_table_2-Unnamed_2; 13018_2024_5034_MOESM1_ESM.xlsx-Supplementary_table_4-Unnamed_2; 13018_2024_5034_MOESM1_ESM.xlsx-Supplementary_table_6-Unnamed_2
Genes (933): A4GALT, ABO, ACP1, ACP5, ACYP2, ADA2, ADAM23, ADAMTS13, ADAMTS4, ADAMTS5, ADGRF5, ADH4, AFP, AGFG1, AGRP, AHSG, AKR1A1, AKR1B1, AKR1C1, AKT1, AKT3, ALCAM, ALDH3A1, ALDOC, ALOX15B, AMY1A, ANGPT1, ANGPT2, ANGPT4, ANGPTL1, ANXA2, APBB1, APCDD1, APCS, APLP2, APMAP, APOA5, APOB, APOBEC3G, APOE, APOF, APOL1, APP, ARFGAP2, ARFIP1, ARHGAP1, ARHGEF25, ARL3, ARRB1, ARSB, ART3, ART4, ASAH2, ASIP, ASL, ASPH, ASPN, ATF6, ATP1B2, ATP2A3, AZGP1, B3GALT6, B3GAT3, B3GLCT, B3GNT2, B3GNT8, B4GALT1, B4GALT2, B4GALT6, BAG3, BCAN, BIN1, BLVRA, BOC, BPI, BPIFA1, BPIFB1, BPNT2, BRF1, BST1, BTNL9, C1QC, C1QTNF3, C1QTNF5, C5orf15, C6, C8G, C9, CA1, CA10, CA3, CA6, CACNA2D3, CACYBP, CADM1, CADM3, CALCOCO2, CAMK1, CAPN2, CARS1, CASP3, CAST, CAT, CBL, CBLN1, CBLN4, CBR1, CBR3, CCDC126, CCDC134, CCDC80, CCL14, CCL15, CCL16, CCL17, CCL21, CCL22, CCL23, CCL25, CCL27, CCL28, CCL3, CCL3L3, CCL5, CCL7, CCL8, CCM2, CCN3, CCN4, CCNH, CD109, CD177, CD200, CD200R1, CD209, CD274, CD300A, CD300C, CD33, CD36, CD4, CD48, CD55, CD58, CD59, CD63, CDCP1, CDH1, CDH5, CDNF, CDON, CEL, CEMIP2, CFH, CFHR5, CFI, CGREF1, CHGA, CHI3L1, CHI3L2, CHIT1, CHL1, CHRDL2, CHST1, CHST11, CHST15, CHST9, CKB, CKM, CLEC11A, CLEC12A, CLEC2L, CLIC4, CLIC5, CLMP, CLN5, CLPS, CLPSL2, CLU, CNP, CNTFR, CNTN2, CNTN4, CNTN5, CNTNAP2, COCH, COL15A1, COL18A1, COL1A1, COL6A1, COL6A3, COLEC10, COLEC11, COLEC12, COLGALT1, COLGALT2, COQ8B, COTL1, CPA4, CPB1, CPM, CPNE1, CPXM1, CPZ, CRABP1, CRABP2, CREB3L4, CREG1, CRELD1, CRHBP, CRIPTO, CRISP2, CRISPLD2, CROT, CRP, CRTAM, CSF2RB, CSGALNACT2, CSK, CSNK2A1, CST6, CST7, CTRB1, CTSB, CTSF, CTSH, CTSO, CTSS, CTSV, CTSZ, CX3CL1, CXCL1, CXCL10, CXCL11, CXCL12, CXCL16, CXCL5, CXCL8, CXCL9, CYB5A, DCBLD2, DEFB1, DHX38, DHX58, DIMT1, DKK1, DKK3, DLD, DLK1, DLK2, DLL1, DLL4, DMKN, DNAJA4, DNAJB11, DNAJB12, DNAJC10, DNAJC17, DNAJC30, DNER, DOK2, DPEP2, DPP7, DPT, DPY30, DSC2, DSCAM, DSG2, EDAR, EFNA5, EFNB2, EGF, EGFR, EIF1AD, EIF5A, EMILIN3, ENDOU, ENG, ENPP5, ENPP7, ENTPD1, ENTPD5, EPHA1, EPHA2, EPHB2, EPHB6, ERAP1, ERAP2, ERBB3, ERLEC1, ERLIN1, ERO1B, ESAM, ESD, ESM1, ESR1, EVA1C, EVL, F10, F2, FABP1, FABP4, FAF2, FAH, FAM151A, FAM171B, FAM177A1, FAM20A, FAM20B, FAM3B, FAM3D, FAP, FAS, FBLN1, FBP1, FBP2, FCER2, FCGR2A, FCGR2B, FCGR3B, FCN1, FCN2, FCRL1, FCRL3, FCRL4, FCRL6, FGA, FGB, FGF7, FGFR3, FGG, FHIT, FJX1, FKBP2, FKBP7, FLRT2, FLRT3, FLT4, FRZB, FSHB, FSTL1, FSTL3, FSTL4, FTL, FUT3, FUT5, FUT8, GABARAPL2, GALNT1, GALNT10, GALNT16, GALNT3, GALP, GAS1, GCA, GCG, GCKR, GCNT1, GDF15, GFRA1, GFRA2, GFRA3, GFRAL, GGH, GHR, GLCE, GLO1, GLRX2, GLTPD2, GNLY, GNMT, GNPDA1, GNPNAT1, GNPTG, GNRH2, GNS, GOLM1, GOSR1, GP1BA, GP5, GPC1, GPC5, GPNMB, GPX7, GRAMD1C, GRB2, GRN, GSTA1, GSTA3, GSTM1, GSTO1, GSTP1, GSTT2B, GUCA2B, GXYLT1, GZMA, GZMB, GZMK, GZMM, H6PD, HAPLN1, HAVCR1, HAVCR2, HBEGF, HBZ, HDHD2, HGF, HHLA2, HINT1, HK2, HMGCS2, HNRNPAB, HP, HPGDS, HS6ST1, HSP90B1, HTATIP2, HYAL1, ICAM1, ICAM4, ICAM5, ICOSLG, ID1, IDO1, IDUA, IFI16, IFNA5, IFNAR1, IFNGR2, IGDCC4, IGF1R, IGF2R, IGFBP3, IGFBP6, IGFBP7, IGFLR1, IGLL1, IGLON5, IGSF8, IL11RA, IL12B, IL12RB1, IL12RB2, IL15RA, IL16, IL17A, IL17C, IL17RA, IL17RB, IL17RD, IL18R1, IL1R1, IL1R2, IL1RAP, IL1RN, IL22, IL22RA2, IL23R, IL27, IL27RA, IL33R, IL36R, IL5RA, IL6R, IL6ST, IL7, IL7R, IMPDH1, INHBB, INSL5, IRAG1, ISCU, ISG15, ISLR2, ISM1, IST1, ITIH1, ITIH5, JAG1, JAM3, JAML, KCNAB2, KCNE3, KDR, KIR2DS2, KLK11, KLK12, KLK14, KLK3, KLK7, KLK8, KLRC4, KREMEN1, KRT5, KYAT3, KYNU, LAG3, LAMC1, LAMC2, LARGE1, LAYN, LCP1, LCT, LCTL, LDLR, LEP, LEPR, LGALS2, LGALS4, LGALS9, LGMN, LHB, LIFR, LILRA4, LILRA5, LILRA6, LILRB1, LILRB2, LILRB5, LIPN, LMAN2, LMAN2L, LOXL2, LPO, LRCH4, LRIG3, LRP1, LRP8, LRPAP1, LRRC15, LRRC4C, LRRN1, LRRTM2, LSAMP, LTF, LY86, LY9, LY96, LYZ, MAGI2, MAN1A1, MAN1A2, MAN2B2, MANBA, MANEA, MANSC1, MANSC4, MAPK13, MAPK14, MAPK3, MAPKAPK2, MASP1, MATN2, MATN4, MBL2, MCEE, MDH1, MDK, MESD, MET, MFAP2, MFAP4, MFGE8, MGAT1, MGAT2, MGAT4B, MGAT4C, MIA, MIF, MINPP1, MMP10, MMP12, MMP13, MMP16, MMP9, MPG, MPO, MRC1, MRC2, MSMB, MSR1, MTAP, MTHFS, MTRF1L, MXRA7, MXRA8, MYOM2, MYORG, MYZAP, NAAA, NADK, NAGK, NAGPA, NCAM1, NCAM2, NCMAP, NCR1, NDNF, NDST1, NECTIN4, NEGR1, NELL1, NEO1, NFASC, NFU1, NGF, NHEJ1, NID1, NID2, NISCH, NMB, NME1, NMRAL1, NOG, NOTCH1, NPDC1, NPPB, NPTX1, NPTX2, NPW, NQO1, NRG4, NRP1, NRP2, NRXN3, NSF, NT5C, NTN1, NTN4, NTNG1, NTRK2, NTRK3, NUDT12, NUDT9, OAF, OAS1, OBP2B, OCIAD1, OLA1, OLFML3, OSMR, PABPC3, PAFAH1B2, PAM, PATE4, PCBD1, PCBD2, PCDH9, PCOLCE, PCOLCE2, PCSK1, PCSK7, PDCD1LG2, PDCD5, PDGFD, PDGFRB, PDIA5, PEAR1, PENK, PEX14, PF4V1, PGF, PGLYRP1, PGM1, PI3, PIANP, PIGR, PIK3CA, PILRA, PLA2G12B, PLA2G2A, PLA2R1, PLAU, PLAUR, PLCG1, PLD3, PLD5, PLEKHA7, PLG, PLXNA1, PLXNB2, PLXNC1, PMEL, PNLIPRP1, PNP, POFUT1, POFUT3, POGLUT1, POGLUT3, POMGNT1, POMGNT2, POSTN, PPIE, PPIL1, PPT1, PRCP, PRDX1, PRH1, PRKCA, PRKCB, PROC, PRPSAP1, PRSS2, PRSS22, PRSS3, PRTN3, PRXL2A, PSAPL1, PSG3, PSG4, PSG5, PSG7, PSG9, PTGDS, PTGFRN, PTGR1, PTH1R, PTHLH, PTK6, PTN, PTPN11, PTPN7, PTPRJ, PTPRU, PTS, PURA, PUS1, PYGL, PYY, QDPR, QPCT, QPCTL, QSOX1, QSOX2, RAD51, RARRES1, RBP4, RBP7, REG4, RELT, REN, RET, RETN, REXO2, RFESD, RFK, RGMA, RGMB, RGS18, RIDA, RIGI, RMDN1, RNASE1, RNASE2, RNASE4, RNASE6, RNF103, RNF13, ROBO1, ROBO2, ROR1, ROR2, RPE, RPIA, RPN1, RRM1, RRM2B, RSPO3, RSPO4, RTN4R, S100A12, S100A2, S100A4, S100A6, SAA1, SAT2, SCARA5, SCARF2, SCG3, SCGN, SCUBE1, SEC11C, SECTM1, SELE, SELL, SELP, SELPLG, SEMA3C, SEMA3E, SEMA3G, SEMA4D, SEMA5A, SEMA6A, SEMA7A, SERPINA10, SERPINA12, SERPINA4, SERPINE1, SERPINE2, SERPINF1, SERPINF2, SERPING1, SFRP1, SIGLEC12, SIGLEC14, SIGLEC7, SIGLEC9, SIRPA, SIRPB1, SIRPG, SLAMF6, SLAMF7, SLITRK3, SLITRK5, SMAP1, SMOC1, SMPDL3A, SNCA, SNX8, SOD3, SPACA3, SPARC, SPARCL1, SPATA20, SPINK2, SPINK5, SPINK6, SPINK9, SPINT1, SPINT2, SPINT3, SPOCK2, SPOCK3, SPON1, ST3GAL1, ST3GAL6, ST8SIA6, STAT3, STC1, STX6, STX7, STX8, SULT2A1, SUN5, SVEP1, SWAP70, SYT11, TAC1, TAFA5, TAGLN, TAPBPL, TAX1BP3, TBCE, TCN1, TCN2, TEK, TEPSIN, TFF1, TFF3, TFPI2, TGFB2, TGFBI, TGFBR3, THBS2, THBS3, THSD1, TIE1, TIGAR, TIMP4, TINAGL1, TIRAP, TLR4, TMEM132A, TMEM132C, TMEM132D, TMEM190, TMPRSS11B, TMPRSS5, TNC, TNFAIP6, TNFRSF11A, TNFRSF11B, TNFRSF17, TNFRSF18, TNFRSF19, TNFRSF1B, TNFRSF21, TNFRSF6B, TNFSF12, TNFSF8, TNR, TPI1, TPM3, TPO, TPSB2, TPST1, TPST2, TREM1, TREML1, TREML2, TXNDC5, TXNRD1, TYRO3, UBE2I, UCK2, UCMA, UGT1A6, UNC5C, UNC5D, UROS, USP8, UST, UXS1, VAPB, VCAM1, VEGFA, VEGFC, VIT, VPS4A, VSIG2, VSIR, VTI1B, VTN, VWC2, WFDC2, WFDC5, WFIKKN1, WFIKKN2, WIF1, XCL1, XXYLT1, YWHAH, ZNF329

Column: 13018_2024_5034_MOESM1_ESM.xlsx-Supplemental_table_10-Unnamed_1
Genes (11): COL6A2, DDX19A, DDX19B, ECM1, EFEMP1, ERLEC1, HP, ID1, ITIH1, PCSK1, TMEM190

Column: 13018_2024_5034_MOESM1_ESM.xlsx-Supplemental_table_11-Supplementary_Table_11_Druggability_of_the_Identified_proteins
Genes (10): COL6A2, DDX19A, DDX19B, ECM1, EFEMP1, ERLEC1, HP, ITIH1, PCSK1, TMEM190
